Gene lists read by software from the paper's tables and supplementary files (Rummagene). Names were converted to human gene symbols, whatever the organism studied; row order is not kept.

Genes (8): C9 C7 TWF1 C3 C4A SEMA4D C6 C2
Column: PBI-18-1472.nxml--Chr
Caption: the lead SNPs, and detailed information on these candidate genes is presented in Table **2**  Candidate genes involved in glucosinolate (GSL) metabolism identified in this studyA2A3A4A5A6A7A8A9C1C2C3C4C6C7C9

Paper: PMC7206990
